Source: Rummagene, which extracts columns of genes from supplementary tables. Genes are given as human symbols even where the study used another organism, and not in the table's order.

Genes (20): CHEK2, TP53, BRCA2, BRIP1, ATM, ERCC3, RAD51D, RECQL, EPCAM, FANCM, NBN, ERCC2, BLM, RINT1, PALB2, FANCC, MUTYH, XRCC2, BRCA1, PPM1D
Column: 10549_2022_6795_MOESM1_ESM.docx-0-Gene
Caption: Supplementary file1 (DOCX 26 KB)

Genes (14): NF1, BRIP1, PMS2, BRCA2, RINT1, MUTYH, RAD50, ERCC2, BRCA1, ERCC3, BARD1, ATM, TP53, CHEK2
Column: 10549_2022_Article_6795.nxml--Unnamed_2
Caption: treatment, genetic testing of family members, or the patient’s quality of life. In 11 (2**5**)  Implications of genetic results in patients to whom results were returned (N = 42)Known mutationaBARD1BRCA1RINT1ATMERCC2BRCA1; FANCCBRCA2TP53CHEK2BRIP1ERCC3PMS2NF1RAD50BRCA2; CHEK2MUTYHTNBCLuminal A

Paper: PMC9822879
